Paper: PMC12527914
Source: Rummagene, which extracts columns of genes from supplementary tables. Genes are given as human symbols even where the study used another organism, and not in the table's order.

Column: 41594_2025_1610_MOESM2_ESM.xls-Supplementary_Table_2-Gene
Genes (68): ATAD3C ATP6V1A ATP6V1B2 ATP6V1C1 ATP6V1D ATP6V1E1 ATP6V1F ATP6V1G1 ATP6V1H BLTP1 C17orf75 CAD CCT2 CCT3 CCT4 CCT5 CCT6A CCT7 CCT8 CLNS1A DMXL1 DMXL2 DNAJA1 EEF1G EIF3B EIF3CL EIF3D EIF3E EIF3F EIF3G EIF3I EIF3L HSP90AA1 HSPA1A HSPA8 KIF11 KRT1 KRT10 KRT2 KRT9 NUCLEOLIN OBI1 PRMT5 ROGDI RPL17 RPL31 RPS14 RPS3A RPS9 RUVBL1 RUVBL2 SLC25A5 SNRPD3 TCP1 TRAPPC1 TRAPPC11 TRAPPC12 TRAPPC13 TRAPPC2L TRAPPC3 TRAPPC4 TRAPPC8 TUBA1B TUBB UBB WDR11 WDR7 WDR77
